Paper: PMC9249882
Source: Rummagene, which extracts columns of genes from supplementary tables. Genes are given as human symbols even where the study used another organism, and not in the table's order.

Column: 41598_2022_Article_15219.nxml--Contrast
Genes (5): CAT, FUT1, SOD1, SOD2, SOD3
